Paper: PMC3458859
Source: Rummagene, which extracts columns of genes from supplementary tables. Genes are given as human symbols even where the study used another organism, and not in the table's order.

Column: pone.0045356.s002.xls-Table_S2-Unnamed_2
Caption: for nephritis. All these associations persisted after adjusting for gender and time of follow-up (**Table S2**)  SLE clinical characteristics showing association with SLE susceptibility SNPs including data adjusted by gender and time of follow-up. aThis result is only for men and therefore the adjustment has been made only for time of follow-up.(XLS)  Click here for additional data file
Genes (11): LY9 ATG5 TYK2 ICA1 XKR6 STAT4 MSH5 TNFSF4 PTPN22 IRF5 LYN
